Gene lists read by software from the paper's tables and supplementary files (Rummagene). Names were converted to human gene symbols, whatever the organism studied; row order is not kept.

Genes (783): ACBD4 NUMBL OSBPL7 VAMP4 ANKRD44 NSMF ST6GALNAC6 NFE2L2 ZNF746 IPMK TMEM176B SIPA1L1 KCNK1 CARMIL1 MCM2 CDK13 MICAL3 SEZ6L THRA IFFO1 UBE2F ZNF410 EPHA7 ZCCHC7 RABGEF1 C2CD2 FAM219A PFKP FMR1 CDC25A AMMECR1L CPNE2 BCOR PSAP USP33 MRPL55 HIPK3 TNPO2 CHFR SLC37A4 CHD5 STN1 PRPF40B SBF2 ITFG1 SUN1 AARS2 PLA2G15 CARMIL3 GOLGA2 CCPG1 NSUN6 TRIQK CRYZL1 TRIR MEIS2 TNK2 RAD17 COL18A1 MTFR1 RARRES2 ARHGEF40 KCNC3 MYCBP2 TIMP1 FRMD8 ZDHHC23 ACIN1 ZFP90 CIZ1 MSH3 SMARCA4 ZMYM4 NRXN2 TIAM1 TAF1D POGLUT1 SEMA6D NRF1 LPGAT1 MINAR2 SLCO2B1 HGS TMEM183A AFDN TATDN3 SSB WSB1 INAFM1 ZMIZ1 RIMS1 WASHC3 PPP6R3 RNF123 ANKRD17 FCHSD1 SOX6 RABEPK R3HDM2 NCOR1 NIT1 MTG2 AP2A2 TDG DGKQ F8 REPIN1 CHRDL1 NUP214 MKRN2 NUDT4 DHRSX ZNF382 SLC19A1 TM2D3 PCLO SYNGAP1 SBNO2 MBIP DYRK1A COL26A1 GJB6 ZNF692 PLAGL1 PHF1 HIPK2 SORT1 PUM2 KAT2A ARHGAP21 LRBA TFB1M MRS2 CNTLN BDH2 CDK12 PCNX1 CAPN15 P3H3 TIMELESS MMS19 CHKA APC2 ARFGAP3 PRRC2A ZFHX4 TMEM67 RXRB VSIR AFF4 PTPRK RAB4A RAB36 KLC1 OGFRL1 SCAMP3 SEC24A GLYR1 SPNS2 GOLGA3 COG3 SLC7A4 PHC3 TNIP1 HELZ CASP2 MAP2 NSD3 CPSF4 IL34 CEP19 USP10 DHCR7 CEP15 MAP4K4 AKAP11 ROBO1 BEND5 CBLL1 ESD MIEF1 WFDC2 HOMER2 API5 TSPYL2 KIF26A COX18 ATP13A2 TCF4 INSR HIVEP3 THOC5 B4GALT3 JAKMIP3 KCNMA1 CASKIN2 CDK5RAP1 CXCL12 SNAP91 MRC2 ENTREP3 CELF5 ZMYND19 ANKIB1 UNC79 DYNC1I1 FLAD1 RWDD4 NARS1 REV1 RNF44 DCLK2 FAM3A NUSAP1 AIRIM NFAT5 SCAF11 UIMC1 ZNF286A BAZ2A GRIN1 VDAC3 DBNL INTS10 C2CD2L ZGPAT BANP C1orf216 ATP7A TCAIM HIP1R NTNG2 GATAD2A CUX2 GIT2 IDUA ATM ACTR5 NR1H2 GTF3C5 ERG28 PLEKHG2 ENAH GIMAP1-GIMAP5 UBAP2 NUCKS1 INPP5B RTEL1 TRAF7 IFI44 PLEKHN1 HOMER3 RFXANK RPS6KA6 ISCA2 TMEM138 SLC22A15 CTIF RAP1GAP SZRD1 HNRNPUL1 FAM135A TRAPPC13 RPUSD3 RNF41 MTMR2 ZNF266 LMTK2 AFG2A SEMA5B SPTBN4 GLMN NPTN AIFM2 AAK1 ACTR3 MAST2 MED1 TVP23A DDRGK1 STMN4 TRPV2 SYT6 SPATS2L WNK1 ASB8 SLC35F5 CCDC62 MRPS2 CLOCK ODC1 ARV1 ZNF653 PIK3CD ANAPC5 CARS2 FAU CIT CENPQ RAD23A TTC3 ZNF512B FAM227A RCE1 PPP1R16B CCNE2 NFRKB RALGDS ARHGEF11 ENTR1 RIMBP2 SLC9A9 HIRIP3 TBC1D5 MTPAP GBF1 FOXM1 GLCCI1 UBE4A VPS9D1 POU6F1 PTPN2 TMEM132A SYN1 ACSL5 RNF10 DDX51 DNAJB2 UNC45A TRIOBP DHX9 RIMS2 CACNA1G SETD3 CEP57L1 AGFG1 TMEM161A RYK CAMSAP3 ERAL1 LRRC28 IGF1R EPS15 EPN1 TRERF1 HDAC9 EPS15L1 OAZ2 ZMYND8 AGPAT5 SNPH DOC2A SNRNP70 HOOK2 NCLN CACNA1B ATOSA TAB2 DBN1 FEZF2 FAM219B STRN4 PWWP3A CPSF6 TSSC4 LCA5 FER TTK GALNT7 RABGGTB FNBP1 PUM1 MRPL38 EIF4G3 USP48 RFC1 MAPK9 CEP20 PEX26 BBS10 VASP ZC3H14 AKAP13 CREM PXMP2 GEM RBM3 TLE4 RBM8A UNC13B FLII PLCH1 NCOR2 PDCD6IP PCDH19 CRHR1 VPS54 C20orf96 VPS13D MICAL2 CELF2 CAMK2B PPP1R12C ZC3H13 NDUFAF5 ALG3 ELF2 SFPQ NOC3L TAF1C POLD4 CDK5RAP2 CAMTA1 UCHL5 ZNF445 WDR4 CSNK1G2 PGAM5 RBMX FANCE NPHP1 RAB3IP ACSL4 SLC35B1 AGO1 SCRIB NEMF INO80E MEF2D MMP17 MINK1 MIER1 ADCK5 TSGA10 BEND7 USP9X WDSUB1 SPHK2 EPB41L1 OGT ARIH2 GRK6 ZNF641 FAM234B BIRC6 TCF12 RBFOX2 TENM3 DNM2 RGL1 ILF3 ERCC8 ACBD5 SBNO1 PCNP LRRC56 SCAF4 ZNF521 DCAF4 RNF121 WIPI1 TIA1 MRPL24 CELF3 CELSR3 OTULIN USP45 PLK5 KANSL3 CNOT1 SMNDC1 CTCF HDAC10 CAMK2D KIF21B MED25 PCBP3 ABCC8 RPRD1B SRC SUCO USP16 TBKBP1 CHKB ENTPD4 E2F4 CLINT1 NKAPD1 ADGRB2 ORMDL3 EDC4 RIC3 ATG9A DNM1 GATAD2B DDX54 INPP4A WHRN ABI2 MEIS3 FN1 BLVRA RBM42 USP36 ZNF496 STAT5B USP31 TSTD2 GMPR2 ANKS3 SLC4A10 CNOT2 RDH13 CACNA1A CIRBP PTPRJ ALKBH1 ZNF436 FOXP4 SPAST TLE3 CHRNE CSNK1G3 TSC2 CTC1 MED16 EML5 CC2D1A PIP5K1A EPB41L3 TANGO2 APOE BAIAP2 MAGI1 HNRNPK ATXN2L SLC44A5 TRANK1 RUNDC3A HECTD2 MYO9B RABL2A NOLC1 USP19 JMJD1C KNTC1 CEP95 TJAP1 PTPN11 SHROOM2 CLPTM1L CCDC59 GTF2I HMGN3 MIB2 TFDP2 PRPF40A UHRF1 TLE2 HSF1 SUFU ETV4 SHISA5 TRIM3 CNNM3 NFYA LRP10 SLCO5A1 FBXW2 CSPP1 OAZ1 MAN2C1 SPPL2B MTIF3 HNRNPC ZNF317 SEC24D TRRAP ZFP2 CLK2 SLC4A1AP FKBP2 CRLF1 KCTD6 ACHE CHTF18 PICALM TIAL1 TANK MFSD11 ADAMTS7 TRA2A RELL1 PRPH SORCS2 METTL9 TSC1 DOCK9 SLC15A4 MRTO4 TRMT44 GPR153 SCYL2 MYO5B SORBS2 STK10 SHROOM3 EPHA5 ADCYAP1R1 SHISA7 PRP4K VEZT BRD9 MAST3 UBE3A RALGAPB PHTF2 C11orf68 CCDC34 ASTN2 BAG6 GEMIN5 ELAVL2 ABL2 TMEM229B APTX TENT4A HRH3 SRCIN1 KCNQ2 PLCB4 TRIP12 KIF2C RAD51AP1 HIPK1 FBXO21 TDRD3 TCF3 LYPD6B RNF111 NT5DC1 OTOF ARNT2 DNAJC4 ADARB1 NCAPH2 SH3GL3 ZMYM3 DCAF11 MLLT10 ZFYVE21 SYT3 RNF216 SLC7A6 KCNT1 FLNA SETD5 ASB1 CTU2 STK11IP TUT4 CWF19L1 VWA5B2 UQCR11 ZNF426 SEPTIN5 KALRN TDRD7 DNAAF9 WNK3 DNAJB5 VPS13B RNF112 CDC27 SLC8A3 ADPGK FXYD5 SHANK3 PPP6R2 KCNT2 DZIP1L DTNB HDAC5 YPEL4 CEP295 TOX3 EVI5 IKZF5 TENT2 PPP3CB FGFR2 PSIP1 ING3 ANKS1B GPR180 DLG1 ARFGAP1 STRBP AHI1 LENG8 EHMT1 TGS1 PPRC1 TBC1D2B CACNA2D2 BRD1 SNX27 DLGAP3 STAU1 SRSF12 TPX2 MIDN CAP1 PANX2 SNX11 SLC35B4 RBM26 DRAP1 MBD2 PPFIA2 PXK EXOC3L1 CAMKV PHF23 SHANK1 FOXG1 NAA50 CCNL2 MBD6 CUTC GNB1 ZFTA DBNDD2 ZDHHC13 EMID1 SETD4 TAF1 NUDCD1 DVL3 THBS1 FAM221A C19orf25 ALKBH2 MTSS2 OTUD4 TP53I11 ANK3 SIRT2 ZBTB48 MRPS10 NPAT INTS13 ROCK1 BUD31 IQSEC3 SGTA ARNT KCTD17 RHBDD3 C17orf75 AHDC1 ARFGEF2 PIK3C3 SLC4A3 ZBTB14 ZC3H11A RBL2 MAPK8 SEPTIN8 RSRP1 TUBB2B GRIN3A RERE ABI1 ZZZ3 SMURF1 EDRF1 RBM5 PCBP2 KRTCAP2 ZNF18 BMAL1 RAB23
Column: 13293_2025_744_MOESM2_ESM.xls-3SS-Gene

Genes (419): NETO2 WDR26 TRANK1 UFD1 ZPR1 ZNF180 FLAD1 HNRNPC NIT1 PDZD11 GLS2 AARS1 CCDC120 C17orf75 ANKRD10 ASMTL SLMAP HMGA1 KXD1 PUM1 MIEF1 FBXO6 RBM26 DNAJB2 STMN1 MOCS2 TIA1 BRPF1 TTC14 SH2D3C CAMK1D MAPRE3 LCA5 HEMK1 PTPN6 ARPP21 CLCC1 DNAJB12 UVSSA PIGN ZNF426 OTOF ACTR6 MAP7D1 ZNF598 FOXRED2 GPS1 PHF20L1 BECN1 PARK7 ST6GALNAC6 LIMK2 MZF1 ATP5PF NFYA GGCT ABR RNF126 FHIP1B EPS15L1 ACBD4 TMEM266 MTMR12 HERC2 FKBP7 PDCD6 CPSF7 DDX46 SELENOO HMGN3 KALRN TMEM63C PNOC STX16 TSC1 MBD3 CBFB CAMK4 UBTF MYT1L ARHGEF2 ALKBH3 YTHDC1 SLC7A6 FIZ1 EDC4 SRR ITPR1 APBB1 UHRF2 ASPDH ELOVL2 STK11IP KLHL27 MAK16 PPP4R3A MATK BIRC6 PLEKHH3 TSSC4 SLC10A5 SCAF4 ERC2 AGBL5 ACAP2 LMO2 CNBP KBTBD11 SLC16A7 IP6K2 RBM4 STAT1 STX1B SCAF11 KREMEN1 PLD3 NRXN2 USO1 DBP TBC1D24 TRAK1 MGAT4A SRSF7 NSUN5 NAGA AP4M1 PIGP KLHL8 ESCO1 CTIF PLP1 ZER1 EHBP1 PCBP3 SAFB2 GPR153 ADCK1 TCTA WNK3 FAM219A PDSS2 SLC25A14 ADGRB2 SELENOH ADGRL3 ADPRM ADARB1 PSD DLG1 RNF112 NDUFAF3 ICA1 R3HDM1 TBC1D10B CBLL1 SLC67A2 COX6B2 TM2D2 RBBP5 SMUG1 ATG4A NNAT B4GALT4 TNRC18 CDC23 FAM53A ESF1 HEATR6 GATAD2A GOLGA1 ALMS1 MAU2 CNTN5 COQ8B RHEBL1 SLC15A4 RSPO2 SIK3 KCNH1 TOE1 NRXN1 LYRM1 CABIN1 APTX TRPC4 TMEM107 JAKMIP3 TMEM205 GBF1 HIPK1 ELF2 NSFL1C NIN LY6H AKAP8L AZIN1 ELP5 SLC25A27 TPX2 ATF7 ABCC8 LRRTM1 TYW5 KLHL4 RBBP8 CORO1B MSL3 WBP1L KIT HDAC4 TIE1 MGAT5B SPRED3 SPEN AIRIM MAST1 COP1 TMEM169 ZNF329 ANK3 SLC36A4 SEPTIN10 CARD9 SEMA6D USP9X MAPKAPK5 CHD5 BAZ2B TEDC2 CNOT6 PPIG PWWP2B RPS6KB2 UVRAG SLC37A4 TRIP12 TFCP2 WDR44 NUP98 XRN1 SRSF11 MRM1 INPPL1 FKTN HOOK2 FUZ TOP3B GRIN2B NFRKB LRCH4 PHLDB1 RALGAPA1 FUBP1 MPC2 FRMD6 HAP1 FIBP NSD3 PM20D2 PSMD4 GAA HSD3B7 B3GNT5 SEMA4A MEIS2 COQ7 SIRT6 ALG11 FBXO44 TUBA1A POLG2 RAD51AP1 WSB1 EED NGDN STRADA SH3YL1 ST3GAL4 DEPDC5 MRPS21 ATP2A2 PFAS RDH11 MAN2A2 PRKCSH STARD3 AFTPH PPRC1 PTPRU ACTL6B TRMT9B APLP1 RAB4A RNF152 ANGPT1 GOLIM4 ZC3H11A TMEM208 HIRA LAMTOR3 LMAN1 DNM1 USF1 MADD VARS1 ATAD3A USP19 SUN1 ZBTB6 PRICKLE2 CNOT4 NUP93 APOE COQ10B PFKP CHUK ASAP1 CCNT2 GRIP2 DIP2C CDCA3 RNF121 MAPK10 KANSL3 FAM149B1 IDNK AMDHD2 MID2 COMMD4 TRA2A SPEG SCN3A ING1 SLF2 RPS6KA6 HNRNPL FGFR1 ADD1 ZNF266 SLC9A5 PPP2R3C UFSP2 AP2M1 ZNF382 GRIK3 NAA20 LRFN1 PYM1 LIMCH1 VPS16 TMEM143 GIT2 MYNN RBM3 UPF3B TANC2 PARL TLE2 TFPT RAB23 MCF2L GMPPA ADGRB1 CPSF4 RSAD1 PPFIA1 WDR4 MYCBP2 TMEM134 ING4 TTLL1 RBM10 EPS15 CYLD BCL2L11 SCMH1 INTS7 TERF2 LYN ERI2 MMAA FHIP2B PLEKHA1 INTS6 MPHOSPH9 GLT8D1 PDZD4 SLC4A7 KCNQ2 GPR155 DSCAML1 NACC1 SEC31A FARP1 SEPTIN5 ZC3H7A PLPPR2 ZMYM3 TCF4 PROM1 ENPP2 KIF2A BCL11A ATXN2L ZMYND19 SPSB3 FAM135A NUP160 JAK1 SLC35B4 BOD1 GOLGA3 MED12 HSF1 CTTNBP2 FAU SHPRH GFUS RPH3A
Column: 13293_2025_744_MOESM2_ESM.xls-5SS-Gene

Genes (807): MTA2 FGFR1 BTBD10 USP54 CCDC181 DCLK2 LHX2 EIF4E BCL11B PRKAR1A MAP2K2 NUDT14 ZNF521 GCC2 RAP1GAP2 PLEKHJ1 IVNS1ABP SPRED2 ATOSA SECISBP2L GABBR1 SBNO2 DCLRE1B PPP4R2 PRKCZ RGMA ATXN1 ARL6IP5 DISP2 DRAM2 LRRC47 GLT8D1 PLPPR1 ANKS1B ARIH1 AGPAT4 STOML2 AP3M1 USP32 ABHD2 GMIP CD47 ABR GABRA3 BLOC1S1 TSPAN5 PSMB4 B4GALT7 RPAIN ZW10 DPYSL4 NIPSNAP1 SLC7A6OS DIP2A CORO1C NAPA RAB2B CADM1 RANGAP1 SLC4A8 PACC1 CWF19L1 TAF6L FAR1 ABLIM3 HS6ST2 CNTROB RIOK3 ASB7 KIAA0319 TMEM237 RAI14 TLE5 KLHL29 EFNB2 SH3GL1 IFNAR1 MED27 ANKZF1 NCK2 BCL9L LLGL1 NR2C2 RPUSD4 APH1A ALMS1 UBE2S CAPZB TRAPPC6B CSDC2 DOK4 RNF126 SLC35E1 SLC50A1 RAPH1 COQ2 CA11 MARCHF8 SH2B2 SLC35B2 MRPS18B NUBPL VMP1 LARS2 PSMC1 MARCHF2 COMMD9 CHRD CHCHD6 NAMPT DLG2 GAS7 OSBPL6 NT5C3B DESI1 GALNT10 SDCCAG8 WDFY2 RPL27A PDE4DIP PPP6R1 NEK9 MYO18A NPEPPS ANKRD12 PSAP SLC25A23 RECK RAB23 FRY SLC25A3 ARSB SGMS1 LMNB2 RAP1B NETO1 CEP104 EPN1 TIMM9 MICU3 USP45 SRRD R3HDM4 KIAA1191 TMEM120A SYNDIG1 GTF3C2 NRG1 PLPPR3 SBF2 KIFAP3 DERL1 ZNF317 ANKFY1 RNF115 PMVK CLVS1 NDOR1 EXOC2 RIMS2 RPL18A EAPP ENSA JMJD6 DCK TNR LSM6 INTS10 SLC35H1 ADRM1 MAGI2 NOP56 SHOC2 TK2 ZHX3 PITPNM2 SLC7A2 DLGAP1 PROM1 ING4 EML2 DYNC1I1 PPP1R7 FOXP4 GNA11 TTLL12 OTOF PLAA DUSP15 TRNAU1AP SLC39A14 TSGA10 TERF2 NHLRC2 SH3KBP1 ACTN1 MTA1 ASRGL1 RNF10 GOLGA4 SPRYD7 NIT2 GRIK4 RHOT1 FTO TARBP2 XYLB STRN4 ACVR1 ACTL6B ITM2C ABCA2 BPHL ANKMY2 SNX30 IFRD1 MAP4K3 DNM2 INO80E ZDHHC5 SEPTIN2 RFC3 SH3BGRL PWWP3A SSBP3 PIP4K2C TSPAN6 BUB1 AP4M1 TMEM50B TCF12 ALDOC MAN2B2 AP4B1 MTRF1L LAPTM4A LAMTOR4 AP2A1 GRIA4 CALU YBX3 RPAP2 TSPAN3 TOM1L2 SLC26A7 VIPAS39 FKBP1A SLC66A2 SOS2 TFDP2 PAK5 COPS4 GRIK2 CDC42BPA PEMT SLC27A3 SCMH1 PSMF1 BAG6 MED12 KYAT1 PDSS2 PAK3 STMN1 RHBDL3 GDI1 FYN BAZ2B EIF2B3 NEDD4L ZNF280D ZMYND8 SGSM2 KLHDC2 KIDINS220 NSMCE3 ITSN1 USP21 MAP3K10 TRAPPC1 CNOT6L DNAL4 THAP4 DPYSL5 STK25 NF2 VAV2 AP1G1 RBFOX1 DGKQ RXYLT1 NFASC ERP44 METTL27 DEPDC5 GUCY1A2 UBXN2B MOK ASMTL DCTN5 STAU2 PPP2R2B UBE2R2 MLLT1 EXT2 ACP6 NLGN3 TCERG1 USP25 SEZ6L SHTN1 HMCES TOR2A BIN1 AK4 CEPT1 PANK2 COQ8A CACHD1 PPP1R9B SMPDL3A DRC3 CDC16 SCN1A TAF2 PXK SCN3A RHPN1 ALKBH8 ANKRD17 DHRS3 MMP14 MDH2 PRPSAP2 KRR1 RMND1 BCAT1 APOO NGB CAMSAP1 ZNF778 KALRN TMEM87B BCAS3 OPCML IP6K1 GSK3A NSG2 MED15 IFT38 CERS4 BCAN CLCN4 KATNA1 BRSK1 CAMK2B CSMD1 TUBG2 CUL1 MET MMD2 COPA PAFAH1B3 MIER2 ST7L AKAP13 SEC22A CSPP1 ABHD6 YTHDC1 TBC1D24 CRAT SLC7A6 RTRAF AKR1A1 TAFA5 PTBP3 AMZ2 JAK1 DOCK6 ITGB3BP RB1 KLF12 GOLPH3 PPP1R16A C6orf89 EGLN2 CUL9 LRRC73 NELL1 RELCH COG7 SDHC HNRNPD ITGB1BP1 APAF1 G3BP1 TBC1D10A SKIC8 SLC23A2 ACAA1 TDP1 MED14 KGD4 FBXO16 CLCN3 ACLY DPH1 PCYT2 SLAIN1 CLIP2 ERC1 SUPT6H CRLF1 ATG13 H2AZ2 RAB6A COX20 DHRS11 PPM1E KLHDC3 TMTC4 WBP2 TSPAN11 YY1 PRR3 TPMT RBL1 BECN1 ZNF608 YKT6 EMID1 AARS1 GSK3B TWSG1 PSMC2 OTX1 APLP1 FAM221A JMJD8 RIPOR2 FAM131B DALRD3 MYCBP2 SMYD2 DOCK9 RBM48 SLC31A2 RHOA SUCLG2 SYT17 SEZ6L2 SLC27A4 MAPK14 MGMT CHD5 SNX27 CCDC97 ZNF644 NAA30 TAX1BP1 CSF1 DNAJC8 EIF2AK4 SHC1 MTMR1 DTWD2 SAP30BP SMAD2 SESN1 SCN2A NOP58 MRPS22 RASA3 NRP1 TMEM63C CEP20 GTPBP1 RAB28 GRK4 MPRIP DNAJB4 ZBTB17 UBA3 SEZ6 DAP3 MIOS ATE1 CARMIL1 SMAD5 CACNA1A UHRF2 MTDH ELP6 TEX261 CYRIA EIF4A1 PTDSS2 BANP LYPLA1 SCRIB ADGRB1 PLXNA2 EFNA2 PKM MRRF GALNT4 PIGU USP46 MICAL1 MYLIP ACSL6 POFUT1 ST6GALNAC3 NFIC PUF60 CHRM3 DDHD1 HBS1L CAMSAP2 CTNND1 RDH13 USP22 SETD5 ACTN2 MIX23 LATS2 ADPRS TANC2 LRPAP1 COMMD10 TMEM143 MCF2L ARL13B ZNF148 KCNK1 SNRNP40 LRRC8C TRAPPC4 PKNOX2 FAM151B PCMTD1 ARID1A PDGFRB LRRC59 SNX29 PKD2 ZFTA MAPT YIPF1 FUBP3 ALKBH7 FOXJ3 FGF12 PHRF1 GMCL1 OXCT1 TPT1 SNF8 AKT2 DCAF11 CEP120 IKBKB ANKRD46 MAPKAP1 GDAP1 AP3D1 TMEM178A DCTN4 TMEM59L KCNK10 SPRTN UBAP2L ZC3H18 SEPHS1 UNC5D KIF1B KARS1 TVP23A NARS2 NCOR2 ERGIC3 PSME4 PPIC CHD2 NOL4 EEF2K KLHL12 FKBP2 FBXW8 CDH13 YWHAQ MAN2B1 PCBP2 B4GALT6 ZEB2 ENAH FKBP4 NBR1 RFTN1 NUBP2 TMEM242 PRDM2 GALNT1 TJAP1 SLC2A8 CFDP1 NSD1 NDST1 UBR2 STIM1 MEGF8 GABRB3 ADGRB2 CPEB4 C19orf44 CTNS SLC25A4 HNRNPUL1 UBQLN4 NUMB SAXO6 KIFC2 IST1 SCARB1 MAPK6 COQ7 LIAS LTBP4 WDTC1 NRXN2 ITGA6 NELFB SIPA1L2 ARHGAP5 ST3GAL4 DHX40 DOLPP1 CRTC1 SEC61A2 GOLGA1 DLGAP4 CAMSAP3 CEP63 DUSP16 PLS3 CIZ1 LRRC45 ME2 ABCD4 PARG TAF5 TMEM127 GRAMD1A MAP3K4 VCAN PFDN1 CCT4 CPT1C TUBB2B ELOA SYT5 TENM3 ANKRD13D GTF3C3 DGKG NCALD SDF4 AHCYL1 CHD6 SUN1 SENP7 SIKE1 VEGFA WDR13 YPEL3 STIMATE-MUSTN1 UBXN6 NUDT3 EFNB3 MAPK10 CELSR3 DHDDS LAMTOR2 CARM1 REV3L ASH2L OSBPL8 AKT1S1 TRIQK NEURL1 AMDHD2 GNA12 HEXD NREP OLA1 BIRC6 ITGAE MRPS11 PDLIM7 FUZ DNM1 PSENEN MRPL11 OCIAD1 COG4 RPL3 PEX26 EPS15L1 MLC1 HARS2 CBLN2 TCF3 ATAT1 IGSF9 LAS1L ARPP21 UBE3D UXS1 OLFM1 CACNA1B RASGRP2 MBOAT2 STK32A KDM2B C2CD5 GRIA1 ABHD4 ADGRL1 OPTN THRAP3 FDXACB1 ATP6AP1 FAM53A DOCK7 INPP1 FADS2 USP49 ST3GAL3 ORC6 PODXL2 ST3GAL5 MRPL48 KMT2E IGBP1 CARD19 JMJD1C REXO4 NAXD LYPD6B TMEM68 PRSS36 PPTC7 ELF2 COPE CHURC1 SRSF7 CRIM1 MGAT5B GDI2 STRN3 GYG1 CBX5 MAPKAPK5 MORF4L1 MAF1 MSH3 OXR1 RAVER1 MKNK1 DCUN1D4 NAV3 NCOA1 TUFM DYM ZDHHC14 TYRO3 CDH2 SLC16A7 FNBP1 ZFYVE9 RANBP10 GGPS1 TMEM266 UIMC1 TFDP1 CNPY3 PHKB GTF2I SNURF ANAPC5 MAPK9 IDH1 TANGO2 UNC79 CREB3 ASCC1 MTG2 FRMPD4 EPHA5 TRERF1 UVRAG RPTOR CARNMT1 ATP13A2 MRPS35 FKBP7
Column: 13293_2025_744_MOESM2_ESM.xls-MXE-Gene

Genes (324): ALG8 SPEN BRD9 TRA2A SIL1 GTF2IRD1 RNF20 PHF10 SYNM HEXD SLC35F5 GIGYF1 CEP95 SAFB2 CHD2 MATK ASIP SLC19A1 CELF2 CBLN2 ABCC8 ELK4 PARD6A PUSL1 CELF5 HSF1 HNRNPA1 MSL3 SYN1 NT5DC1 HGS SLC35B4 LYAR PWWP3A CDC25C GTF3C2 TMEM67 SSBP1 ABCC5 GPAA1 MAGT1 GTPBP3 FAN1 CEP120 ZC3H8 RSAD1 CC2D1B AMBRA1 RFX7 CDCA3 SEPTIN10 RUSF1 VIRMA ERLIN1 SLC2A8 EGFL8 BORCS8 USO1 ANKS1A GRIN2B INAFM1 WIPI1 PLK5 SCN1B CCNE2 RPRD1A ARGLU1 ELF2 SEPTIN5 WDR20 DDX56 RAP1GAP ZNF511 DNM2 IL3RA SEMA3A SEMA6D SCYL2 HDGFL2 YPEL4 LUC7L2 CLCC1 ZBTB6 SYPL1 TMEM106C EPHA5 MIER3 LNX1 TMEM231 ATF7 SNAPIN DDX20 ADPGK OGFR STRBP KCTD17 ZNF598 CCDC120 CEP15 PPP2R3C TAF8 DNM1 C1orf216 OGT PSMD11 SEPTIN8 LRRC56 SCN3B TAF6 PFDN6 RNF123 GRAMD1B SETD4 LY6H GIT1 TSR3 TAB2 IQCB1 AMZ1 ANK1 ATOSA HYAL3 AMDHD2 DNAJC4 USPL1 ZC3H11A CRLF1 MLST8 NKD2 OGFOD2 HOMER3 BRPF1 RCE1 CYB561D1 DNAI4 MAN2C1 ZNF23 PSTK GLT8D1 RECQL FDX2 PCM1 ELAVL2 ETV4 TYMP ORMDL2 MCM2 MCM4 MAPK11 ZNF644 MIOS SSBP4 ARPP21 TMEM143 MAP7D1 LDB1 SHANK1 DTNB SLC27A1 BTD PDCD4 USP16 ABLIM3 BCL2L11 KDM5B CTXN1 SNPH MAGED2 USP29 PI16 CEP85 DHRSX MRPL24 ZNF426 MADD ERCC2 AAK1 MZF1 SEMA6B CTU2 NUDT22 KIF20A PXDN GABRA2 MPND LMNA TRMT1 NAA20 C1orf146 PTCH1 RANBP10 MAU2 NECAP2 COQ4 GOLGA4 RABGGTA AMMECR1L FBXW5 SMARCC1 PCGF6 TINF2 HCN3 TAF1C HM13 MAGI1 AGAP3 RHBDF1 IRF3 JPH4 PHF20L1 RSBN1 ZNF275 MCF2L BICD2 HSD3B7 ZFAND5 ZMYM3 PCYT2 WFDC2 ASRGL1 KIF26A SMYD2 CAMTA2 DAPK1 TUBGCP6 MEF2D FUZ TCTN1 ARHGEF40 ZNF287 TMEM39B ZBTB35 ANKS3 HNRNPL MIER2 FCHSD1 NSMF FXR1 HRAS ARSL TRPM3 CSNK1G2 COMMD9 PHF7 NXF1 EIF4G3 RCBTB1 AGBL5 RBM26 MICAL2 EFEMP2 GMPPA B3GALT5 ZNF142 PTDSS2 NOTCH4 RFX5 LMF2 ZC3H7A TMEM33 JAK1 ZNF778 NOC2L CLK1 TTC3 SPHK2 CARS2 TMED4 NUP210 HNRNPU XPO5 PABPN1 PDZRN3 MED14 CHM APTX SFSWAP CYB561 PEAR1 TIAL1 TCHP GFM1 TNFRSF19 AEBP2 MOSPD2 TMEM151B ARHGEF28 BEGAIN DEDD ZC3H12C TFDP1 C1QTNF5 FANCE CXXC5 SLC25A28 NEURL4 TOX MBD6 DISP1 TRIM39 ROCK1 SPHK1 AKAP8L AFTPH NPRL3 UBE3A LRRTM1 CASP2 TRPC4 VAMP4 PIGH PPP6R2 QSOX1 HRH3 THBS3 NSD1 ZCCHC7 REV1 ZNF384 PURG TIAM1 SRR DDX39B PXN
Column: 13293_2025_744_MOESM2_ESM.xls-RI-Gene

Paper: PMC12337383 (part 1 of 2)
